Paper: PMC9700915
Gene lists read by software from the paper's tables and supplementary files (Rummagene). Names were converted to human gene symbols, whatever the organism studied; row order is not kept.

Column: 13020_2022_685_MOESM4_ESM.xlsx-Sheet1-GeneSymbol
Caption: Additional file 4: Targets information of DM
Genes (466): ABAT ABCB1 ABCC1 ABL1 ACE ACHE ACLY ACP1 ADA ADAMTS5 ADK ADORA1 ADORA2A ADORA2B ADORA3 ADRA2A ADRA2B ADRA2C AGTR1 AHR AKR1B1 AKR1B10 AKR1C1 AKR1C2 AKR1C3 AKR1C4 ALB ALDH5A1 ALK ALOX12 ALOX15 ALOX15B ALOX5 ALOX5AP ALPG ALPL AMPD2 APH1A APH1B APP AR ATIC AURKA AURKB AURKC BACE1 BCHE BCL2L1 BRAF BTK CA1 CA12 CA13 CA14 CA2 CA3 CA4 CA5A CA5B CA6 CA7 CA9 CAPN1 CAPN2 CASP1 CASP2 CASP3 CASP6 CASP7 CASP8 CBFB CBR1 CCNA1 CCNA2 CCNE1 CCNE2 CCNT1 CCR1 CCR5 CCR8 CD38 CD81 CDA CDC25A CDC25B CDK1 CDK2 CDK4 CDK5 CDK5R1 CDK9 CES1 CES2 CHIA CHRM2 CHRNA4 CHRNA7 CHRNB2 CHUK CLK1 CLK2 CLK4 CNR1 CNR2 COMT CPA3 CSNK1D CTRB1 CTRC CTSD CTSL CXCR1 CYP11B1 CYP11B2 CYP17A1 CYP19A1 CYP1A1 CYP1A2 CYP1B1 CYP2C19 CYP2C9 CYP3A4 CYP51A1 DAO DGKA DHCR7 DRD2 DRD3 DYRK1A DYRK1B DYRK2 DYRK3 DYRK4 EBP ECE1 EDNRA EDNRB EGFR EGLN1 EGLN3 EIF4A1 ELANE ENGASE EP300 EPAS1 EPHA2 EPHX2 ERBB2 ERN1 ESR1 ESR2 ESRRA ESRRB F2 F3 FAAH FABP1 FABP2 FABP3 FABP4 FABP5 FADS1 FBP1 FDFT1 FFAR1 FGFR1 FLT1 FLT4 FNTA FNTB FOLH1 FTO FUT7 FYN G6PD GAA GABBR1 GABRA2 GABRB2 GABRG2 GAPDH GBA1 GCK GLRA1 GLUL GPBAR1 GPR35 GPR84 GRIK1 GRIK2 GRK1 GRK2 GRM4 GSK3B GUSB HAO1 HASPIN HCAR2 HDAC2 HDAC8 HK1 HK2 HMGCR HRAS HSD11B1 HSD11B2 HSD17B1 HSD17B14 HSD17B2 HSD17B3 HSP90AA1 HSPA5 HSPA8 HTR1A HTR1B HTR1D HTR2A HTR2B HTR2C HTR6 HTR7 HTT ICAM1 IDO1 IGF1R IGFBP3 IL2 IL6 INSR IRAK4 ITGA4 ITGAL ITGB1 ITGB2 ITGB7 JAK2 JUN KCNJ1 KCNJ10 KCNJ11 KCNJ12 KCNJ14 KCNJ15 KCNJ3 KCNJ5 KCNJ8 KCNMA1 KDM2A KDM3A KDM4A KDM4B KDM4C KDM4D KDM4E KDM5B KDM5C KDM6B KDR KIT KMO LCK LDHA LDHB LGALS1 LGALS3 LGALS9 LRRK2 LTB4R MAG MAOA MAOB MAP2K1 MAP3K9 MAPK1 MAPK14 MAPK3 MAPK9 MB MCL1 MDM2 MET MGAM MIF MME MMP1 MMP12 MMP13 MMP14 MMP2 MMP3 MMP7 MMP8 MMP9 NADK NAT1 NCSTN NEU2 NEU3 NEU4 NISCH NMUR2 NOS2 NOTUM NOX4 NPC1L1 NQO2 NR1H2 NR1H3 NR1H4 NR1I2 NR1I3 NR3C1 NR3C2 NTRK1 OGA OPRK1 P2RX7 P2RY12 PARP1 PDE1B PDE4D PDE5A PDE9A PDGFRA PDGFRB PDPK1 PFKFB3 PGR PIK3CA PIK3CB PIK3CD PIK3CG PIK3R1 PIM1 PIM3 PIN1 PLA2G1B PLA2G2A PLAA PNP POLA1 POLB PPARA PPARD PPARG PPM1B PPP1CC PPP2CA PPP2CB PPP2R5A PREP PRKCA PRKCB PRKCD PRKCH PRSS1 PSEN1 PSEN2 PSENEN PTAFR PTGDR PTGDR2 PTGER1 PTGER2 PTGER3 PTGER4 PTGES PTGFR PTGIR PTGS1 PTGS2 PTK2B PTPN1 PTPN11 PTPN2 PTPN6 PTPRC PTPRF PYGL QDPR RBP4 RELA RNASEH1 RNPEP RORA RORC RPS6KA3 RPS6KB2 S1PR1 S1PR3 S1PR4 S1PR5 SCD SCN9A SEC14L2 SEC14L3 SEC14L4 SELP SERPINA6 SERPINE1 SHBG SHH SIGMAR1 SIRT2 SLC10A1 SLC10A2 SLC16A1 SLC22A6 SLC28A2 SLC28A3 SLC29A1 SLC2A1 SLC37A4 SLC5A1 SLC5A11 SLC5A2 SLC5A4 SLC6A2 SLC6A3 SLC6A4 SQLE SRC SRD5A1 SRD5A2 SREBF2 ST6GAL1 STAT3 SYK TAAR1 TACR2 TAS1R1 TAS1R3 TAS2R31 TBXA2R TBXAS1 TERT THRA THRB TLR4 TMIGD3 TNF TNKS TNKS2 TOP1 TOP2A TPMT TREH TRPA1 TRPV1 TTR TUBA1A TUBB TUBB1 TUBB3 TUBD1 TUBE1 TUBG1 TYMP TYR UGT2B7 UPP1 VCP VDR XDH XIAP XPO1
